Paper: PMC11079137
Gene lists read by software from the paper's tables and supplementary files (Rummagene). Names were converted to human gene symbols, whatever the organism studied; row order is not kept.

Column: fgene-15-1315677.nxml-TABLE_1-Genes; Table7.docx-0-Proteins; Table3.docx-0-Genes; Table4.docx-0-Genes
Genes (7): SOD1 CAT GPX1 GPX2 SOD3 GPX3 SOD2

Column: Table5.docx-0-Genes
Genes (6): GPX3 SOD3 GPX2 SOD1 CAT SOD2

Column: Table6.docx-0-Proteins
Genes (5): SOD3 SOD1 GPX3 SOD2 CAT
